Paper: PMC8980049 (part 3 of 3)
Gene lists read by software from the paper's tables and supplementary files (Rummagene). Names were converted to human gene symbols, whatever the organism studied; row order is not kept.

Column: 41467_2022_29400_MOESM5_ESM.xlsx-IR-GeneID; 41467_2022_29400_MOESM5_ESM.xlsx-IR-geneSymbol
Caption: | ≥ 10%, false discovery rate (FDR) < 0.05, and splice junction read coverage ≥**2**  Supplementary Data 2
Genes (1043): PSMC3IP GSTM4 PPIL2 CNKSR1 GNL1 PIEZO1 RAB40C MCRS1 ABCF1 DVL2 L3HYPDH FLAD1 IARS1 MRPL52 DGCR6 STRN4 TIMM10 JRKL ATG16L1 BCS1L LOC730098 KIF20B PLOD3 SIRAL2 LAMB3 SUGP2 C1QTNF6 RARG CANT1 BORCS7 HARS2 RPL30 COL9A3 MIGA2 RPS27 SPSB2 RETREG2 TSLIG1 RBBP7 ACAD8 EXOSC1 IDH3B HDGFL2 KIFC2 WAC SBF1 GNPTG NPRL3 ARHGAP11B COL7A1 MRPS2 DNAJB2 FBL SNRNP25 PHTF1 NKAPD1 ARRB2 PDCD5 ABCA7 HDDC3 VPS9D1 TIAL1 SRSF11 KCNN4 AMBRA1 ACTR1B NUMA1 CARS2 CAMK1D SDR39U1 CNKSR3 EIF2B1 GATD1 CNN2 NAT9 COL5A1 GPR137 DENND4B SS18L1 ADAM15 ELL3 ZNF316 CDK17 MCAM SAXO2 PLCB3 BAHCC1 SINHCAF TMEM39B ITGA3 NELFB ASPH CPSF7 ARSA HSF4 TRIM25 MTFR1L XBP1 ANAPC7 SUGP1 TRABD ULK3 OGG1 RALGDS ALKBH6 TMEM50A SH2D3A SLC16A5 ESYT1 NDOR1 MYO19 LRSAM1 ULK1 TRMT2B GVQW3 RNASEH1 VCL DUSP12 AVL9 CWC15 NUDT8 ST3GAL1 RECQL4 NPRL2 STK11IP ISYNA1 TMEM80 ALPI FDFT1 GLIS2 HAGH ZC3H18 TFDP1 CDK2AP2 CELF1 MUS81 ZC3HC1 COMTD1 TBL1X ZNF182 SEMA3B MAP3K10 TRPT1 PLXNB2 UBE2S TRIM39-RPP21 SCRIB USP20 GLYCTK USP21 SLC38A10 RPL27A BPNT1 SNRNP27 HIRIP3 MMP17 SLCO4A1 RPL28 MCRIP1 CHD2 TMED4 TCTN2 NADK2 TMEM147 NEK9 FTSJ3 BAG6 HARS1 MFN2 HYI TRIM13 ZMYM3 FKBP10 RARS2 LPCAT4 TYMP DECR2 SELENBP1 CRACR2B GPAT4 COA8 GGT1 RNF220 MINK1 XPO6 CACTIN WBP2 MIB2 RAD52 GINS2 RPS13 IFT27 AZIN1 ERLIN1 TNPO2 APEH SRSF7 THBS3 OBSCN KLHL17 ZNF37A IDH3G RAD9A SLC39A9 EXO1 CFAP119 DNHD1 NPEPPS GTF2IRD1 SFXN2 ITGA5 CDK4 MFSD11 MRFAP1 CDC45 UBFD1 ABCB8 SLC12A7 MXD3 PORCN COMMD7 SEPTIN3 RPS17 ZNF142 RBM12B FHIP2B CISD3 YJEFN3 RPL12 TMEM218 RPL5 PSME3IP1 AHCYL1 REX1BD PREB MYL6 UAP1L1 DLG5 CRELD1 GLT8D2 ZC3H11A DPH7 CHKB CCDC22 RACGAP1 ATG16L2 TMEM42 WIPI2 SLC37A4 PPOX AK6 PRPF31 INO80E WDR6 MGAT1 KIFC1 MGRN1 YTHDC2 GNPAT NEURL4 LYPLA2 NOTUM ELOC SCAF1 SMARCD3 EPS8L3 ELAVL1 SAMD11 DCXR FDPS FBRS HDAC10 PPCS PRKD2 HEXD P4HA3 EIF4G1 TTC7A ABHD11 TEDC1 BECN1 UBE3A KREMEN2 KDM1A HINT1 UBE2C LAS1L PANX2 MADD TRUB2 DCAKD PSME1 TOP3A DNAJC4 RBCK1 ABCC3 SETD6 KCTD9 ATL3 LIG3 CSE1L OSGEP CHTF18 HAX1 MMP15 CTNNB1 FLYWCH1 CMIP CDCA8 CDHR5 POLE3 WDR90 RASA3 CAD CALCOCO1 PRR5 ST13 PLEC UBXN6 TTC23 CYB561A3 SEPTIN7 WDR45 NSD1 LMO4 PTDSS2 MECR KDM6B ABCD1 ZNF429 PTGES3L TNFAIP2 SNF8 TOMM40 HEXA CREB3L4 NCSTN AP1G2 CTH PBX1 YBX2 PCYT2 ATXN2L IFNAR1 ABCB6 DRAM2 RCBTB1 GPBP1L1 HGS PPM1G ZNF160 SPTAN1 SPPL2B MST1 WDR76 PLEKHG2 CLDND1 PLTP IL32 UGP2 GOLGA1 DNASE1L1 TPCN1 AURKA SMIM19 FADS3 CTSZ RGL3 CRTC3 WDR73 TECR PHF1 CDCA2 RSKR PGGHG NADK SCRN2 RBM38 FOXJ2 LETMD1 TMEM120A ANKRD9 GBA2 CERS1 HUS1 PEX26 NOP56 DLST SRSF5 CHRD PLCD3 ADARB1 DNAJC9 LRPPRC EEIG2 ACBD5 PITPNM1 DEPDC7 MST1R BAZ1B MAP2K7 OTUB1 TSLIG3A PCNX3 CTNND1 XIAP MAN1B1 ZNF181 CHD3 ALS2CL PPAN-P2RY11 IRF7 HMGN1 OCRL BAZ2A EIF3G SMAD2 NT5DC2 NRBP2 VPS28 TMEM208 EHMT2 HDGF HPS4 MACROD1 PAK4 WDR5 NAPB ARFGAP2 CCDC9 CAND1 SPINK5 MTA1 PNKP PRR13 HES4 HRAS TPR MLST8 NISCH NUP155 PPFIBP2 ZNF714 SLC4A2 SNRPB LRTOMT ZNF747 CAMK1 RCN3 CAPG HIKESHI TCF25 LSS GET1 PEX5 MSL3 ADAT1 CRTC2 CDCA7L SIN3B SSH3 SORBS3 CHEK1 NBEAL2 CTNNA1 TMEM234 CHERP TFAM TNFSF13 PSPC1 RABGGTB ANO9 MAST2 BCLAF1 RBM3 NAXD AGPS NRDC PTPN18 DUS3L EVPL CENPT FBRSL1 FIBCD1 GPS1 RBM10 SAP30BP SETD5 GAMT MAPK11 NPR1 KDM2B POLR1H HOXD8 TESC EXOC3 PFAS ZNF789 PARP12 SLC35B1 KRTCAP2 USE1 RSRP1 ACAD9 VARS1 THUMPD1 AMT RTF1 NSD2 BCAP31 COL4A3 E2F4 PMAIP1 CALD1 LENG8 CNOT8 AGRN SLC30A3 CDK5RAP1 TAF1C MYEOV HDHD5 NUCLEOLIN MED24 TIGD6 HLTF COA1 RAB26 KIF18B CRB3 MVD GDI1 COASY ESYT2 EML6 PRRC2A RPS6KB1 ARFGAP1 NAA60 PAN2 LPIN3 HYOU1 MYO7B EXOC3L4 BUD31 TCEA3 ARL16 MAPK12 ZNF776 SLC25A10 SKP1 MRPS7 NT5C3B HM13 YY1AP1 CDK16 PCCB ANKRD13B DALRD3 PLEKHN1 BOD1L1 MAB21L4 RBL2 SLC6A8 SLC25A35 DDX23 RBM41 RNF167 ARIH2 NPC2 CPNE7 PMEL CHCHD5 YPEL3 SLC67A1 NMD3 SNED1 RPS6KB2 UNC13D TFE3 FAM111A GLYR1 BOLA1 SIGIRR THRAP3 KCTD3 PPP6R2 ACBD4 AKIP1 VPS51 RDH13 ZNF335 NUP210 MICOS13 DVL3 ABI2 SKIC2 GALT SLC8B1 BAIAP3 PLAGL1 HDAC7 INTS3 NDUFA3 CBX2 SDK1 PIMREG RABL6 TDG KYAT1 ANKRD52 PRPF39 TAF15 DGKQ GRB7 ADSS1 LUC7L RCE1 TPRA1 CMTM4 TTC17 CCHCR1 NCAPD3 C4BPB EFEMP2 CBARP PHF8 WDR13 SGF29 MLXIPL RANBP1 ZFPL1 LYPLA1 BRD9 UBE3C ELP5 USP39 SCYL1 TMEM205 GATAD1 ZNF48 TRIM5 TPM1 TRMT2A NDUFS3 TRIO TPT1 OXA1L NOC2L MMS19 NUSAP1 MGAT5B LIG4 FAM50A ARPC4 CDK10 MTREX CENPN PIGQ NAPEPLD P3H1 EML2 RNF20 RFC2 METTL26 ITPR3 SPG21 STARD3 MTSS2 RCC1 CDC123 EPS8L2 MSTO1 AHCY FANCA SIRT7 CMTR1 NDUFA10 COPS7A ADISSP MATK GPT TMEM138 METTL13 PPIE RANGAP1 RHOT2 ARHGEF1 LOC112694756 SCML2 VAMP1 FAM177A1 SREBF1 RPE STX10 KLC2 ZNF331 PLXND1 ARAF NFYC CCDC78 PHKG2 NOL6 B9D1 PABPC4 MAPKAPK2 SPAG4 TIMM50 SIRT2 TRAF4 PNISR ATAD3B APBB3 ZSCAN26 SLC30A7 ATP2C1 MAP4K2 RCOR3 MRPL11 AP3D1 SF3B2 ATP8B2 SLC20A1 CDKN3 AP3M1 RASSF7 STK25 PHPT1 LMO7 CEP72 ZNF594 MRC2 GUK1 THTPA BLTP2 POLRMT PCID2 METTL6 TTC31 PAIP1 PQBP1 SDHAF2 DDX49 SEPTIN2 SRSF1 MSLN SLC37A3 CLK1 MED17 PIGO VIPR2 PIK3C2B CDT1 WDR75 NFKB2 ZNRD2 POLR3E STT3A SMG5 STAG2 MACROH2A1 DDX56 CLSTN3 PARP6 CDCA3 PMM1 HCN2 STAMBP TUBB3 CLN3 DGKZ ACAP3 TNK1 PTGES2 NR1H3 ZNF420 RHBDL1 VEGFB IL17RC SCAP FCSK BRAT1 EEF1B2 ARMCX6 BKGD MGAT4B EOLA2 TSSC4 SRSF2 YDJC U2AF1L4 ABCA2 LRRC45 DGKA ANAPC2 RPP21 ARPC4-TTLL3 PACS1 NDUFB5 C8orf33 EPOR L1CAM CUTA ERCC1 FASN SLC35A2 NEIL1 CASKIN1 JMJD8 SLU7 STUB1 ARRDC1 XPO5 SCNN1D LLGL1 RTKN TCF3 TSPYL2 DDX51 UTP14A CCDC120 IQGAP3 ITPA SAT2 RNF207 FXR2 MTHFD1 GPATCH4 METTL1 FPGT HEMK2 GPS2 ALG9 PSMC5 MISP PLXNA3 DMTF1 TBC1D9B AEBP2 DMAP1 GAK STRADA TMEM14C ITGA2B PEAR1 FCHO1 TWF1 CCNJ CALR ZYG11A ORC3 PIN1 ZNF248 PSMB7 MAX SNRPG SNX17 SRRM1 ATL2 LARP7 CCT5 OGA DCAF12 RPL13 GAREM2 PRMT7 NT5C2 ZNF76 FIBP PPP1R11 PIP5K1A CYP3A5 GCGR CIZ1 RABL2A ELF3 CHLSN PRRT2 LIN37 GCDH SMG7 ESRRA TMEM214 TXNRD2 SAMD4B C14orf93 KIF26A FNBP1L CCT2 PI4KA CDC16 ZDHHC23 LFNG NFRKB ATIC GRB14 TEPSIN CTSB RABEPK PAQR6 PSMA6 GDAP2 IKBKB DLG1 UXT FTSJ1 INPPL1 LOC391322 ADA MAMDC4 ARHGAP33 GTPBP2 PHF6 RPL37A POMT1 TOR2A SLC11A2 CHN1 GIGYF1 BAK1 EIF4B ARHGEF17 SLC25A29 RPN1 PDE4D CLDND2 TMPRSS3 TMEM150A MBD6 LAMA5 PAXX TMEM39A ZNF692 PACRGL TLCD5 MAP3K11 EHBP1L1 PRXL2B LCN12 SLC46A3 BCKDHB CBX5 ZDHHC9 TELO2 IP6K2 SIL1 LSM7 MAN2C1 ANKLE2 CIRBP NSMF RNASEH2A BMP1 ACTR1A NOP58 KRIT1 SH2D6 ANKZF1 EVPLL CLCN2 ANXA11 ISCU RHOBTB1 GGA1 ZNF266 SLC26A6 ASXL1 MEOX1 PSMC6 KAT5 CARD10 ZNF3 CCNL1 RIF1 TP53I11 RAB6A CTSA MICAL1 SFI1 HDAC1 FAM219B FXYD5 PRMT1 SCD TRMU SPIRE2 NCAPG2 ETV4 WSB1 MRPL55 WBP1 ARHGEF16 EIF2B4 DERL3 MEGF6 ECHDC2 B4GALNT4 HMGA1 PLCB2 AURKB DBNL ACSS2 RPS19 AOPEP ENDOV PRPF3 ZNF174 KHDC4 POLR2G CELF5 PSMB10 LCAT AHRR SPAG5 FURIN ENGASE ASPHD1 PTK2 ADCY3 SPATA20 FCF1 NCAPH2 NR2C2AP HMGN3 KCTD15 QTGAL CCNL2 HMBS HIP1R TROAP UNKL BRD1 LIMCH1 ARHGAP27 CLASRP GPX4 U2AF2 MTCH1 PSMD4 ENO3 ENO2 IVD MEN1

Column: 41467_2022_29400_MOESM10_ESM.xlsx-primers-gene
Caption: were measured by ImageJ for PSI calculation. Primer sequences are listed in Supplementary data **7**  Supplementary Data 7
Genes (23): PRP4K RBM6 TBL1X SNRPB TPD52L2 SCYL1 TIA1 APBB2 RBM4 ATAD3A FMR1 WSB1 CADM1 NSRP1 ACTB RHBDD2 SSBP3 AKAP17A TIAL1 HNRNPH1 HYCC1 C8orf33 LTBP1
